Source: Rummagene, which extracts columns of genes from supplementary tables. Genes are given as human symbols even where the study used another organism, and not in the table's order.

Genes (5): C6, COLEC11, NCOR2, PRKCZ, VEGFA
Column: main.nxml-Table_3-AC_ImIn

Genes (5): ACTN2, ADAM11, DSP, PKP2, POF1B
Column: main.nxml-Table_3-AC_Memb

Genes (5): CADM3, CLDN18, EPB41L3, FLRT2, PTK7
Column: main.nxml-Table_3-AV_Memb

Genes (5): CD28, CD80, CLU, LAT, THY1
Column: main.nxml-Table_4-AC_ImIn

Genes (5): BANK1, CD79A, GREM2, IL7, MS4A1
Column: main.nxml-Table_4-VC_ImIn

Genes (5): EDIL3, ITGA8, NPNT, ROBO2, SFRP2
Column: main.nxml-Table_4-AC_Memb

Genes (5): ITGA8, NPNT, PPFIA2, ROBO2, SFRP2
Column: main.nxml-Table_4-VC_Memb

Genes (5): CYP4F11, ITGB3, MMRN1, MYH9, SERPINE1
Column: main.nxml-Table_4-AC_Coag

Genes (53): AXL, BATF3, BCL2, BLNK, BTK, C1QA, C1QB, CCR2, CD2, CD28, CD3D, CD3E, CD3G, CD40LG, CD44, CD74, CD79A, CD80, CD86, CLU, CSF1R, CTLA4, CX3CL1, EBI3, FCER1G, FLT3, GAS6, HAVCR2, HLA-DPB1, HLA-DQB1, IL12RB1, IL12RB2, IL7, IL7R, IRF8, JAK2, LAT, LAT2, LILRB1, MNDA, MYH9, NCKAP1L, PF4, PIK3CG, PRKCB, PTPN22, PTPN6, PTPRC, SYK, THEMIS, THY1, TREM2, TRPM2
Column: mmc4.xlsx-SupplementaryTable22_Res_AS_dow-Supplementary_Table_22_Down-regulated_genes_for_each_endothelial_dysfunction-related_process_and_contrast

Genes (28): BANK1, BLNK, BTK, CCR2, CD19, CD79A, CSF1R, EREG, FLT3, GREM2, HCK, IFI16, IL12RB1, IL6, IL7, IRF5, JAK2, LAT2, MNDA, MS4A1, MYH9, NCKAP1L, PDE1B, PF4, PRKCB, PTPN6, PTPRC, SYK
Column: mmc4.xlsx-SupplementaryTable22_Res_AS_dow-Unnamed_2

Genes (75): ACTB, ACTN1, ACTN4, ADAM8, ADAMTS12, ADAMTS8, ALCAM, AMIGO2, BCAM, CD2, CD200, CD209, CD40LG, CD44, CD6, CD84, CD96, CDH11, CDH13, CDH6, COL3A1, CX3CL1, DAB2, DSC3, ECM2, EDIL3, EMILIN1, FAP, FCER2, FGF2, FLT3LG, FN1, HOXD3, IGF1, ITGA1, ITGA10, ITGA11, ITGA4, ITGA8, ITGAX, ITGB1, ITGB2, ITGB3, ITGB5, ITGBL1, JAK2, LCP1, LGALS2, MMRN1, MPP7, MPZL2, MYH9, NLGN1, NLGN4Y, NPNT, NTNG1, PARVG, PCDHB6, PHLDB2, PLEK, PPFIA2, PTPRC, PTPRD, PTPRF, ROBO2, S1PR3, SDK1, SFRP2, SYK, TGFBI, THY1, TNC, VCAM1, VNN1, ZYX
Column: mmc4.xlsx-SupplementaryTable22_Res_AS_dow-Unnamed_3

Genes (139): ACTB, ACTN1, ACTN3, ACTN4, ADAM8, ADAMTS8, ALCAM, AMIGO2, AMOT, ANGPTL3, CADM3, CASS4, CD2, CD200, CD200R1, CD40LG, CD44, CD53, CD6, CD84, CD9, CD96, CDH11, CDH15, CDH17, CDH3, CDH6, CLDN11, CLDN18, CLDN2, CNN2, CNTN6, COL13A1, COL16A1, COL3A1, COL4A3, COL5A1, DAB2, DSC3, ECM2, EDIL3, EMILIN1, EPB41L3, ESM1, FAP, FBLN1, FBLN5, FBN1, FERMT3, FGF2, FLRT2, FLRT3, FLT3LG, FN1, GRID2, HEPACAM, HOXD3, HPSE, IGF1, ITGA1, ITGA10, ITGA11, ITGA2, ITGA4, ITGA8, ITGAL, ITGAM, ITGAX, ITGB1, ITGB2, ITGB3, ITGB4, ITGB5, ITGB7, ITGB8, ITGBL1, JAK2, KAZN, LAT, LCP1, LGALS2, LILRB2, LRRC4C, LYVE1, MAG, MAPK15, MMRN1, MPP7, MPZL2, MYH9, MYO1E, NHS, NLGN3, NLGN4Y, NPNT, NRCAM, NRG1, NRXN2, NTNG1, PARVG, PCDHA7, PCDHB6, PDGFRA, PDLIM7, PLEK, PLXNB3, POSTN, PPFIA2, PRKD1, PTK2B, PTPRC, PTPRD, PTPRF, PTPRZ1, ROBO1, ROBO2, S1PR3, SDK1, SELP, SFRP2, SHROOM3, SMAD7, STEAP1, SVEP1, SYK, TGFBI, THBS1, THY1, TIAM1, TNC, TNFSF13B, TRO, TRPC4, TRPV4, VCAM1, VMP1, VNN1, WNK3, ZYX
Column: mmc4.xlsx-SupplementaryTable22_Res_AS_dow-Unnamed_4

Genes (12): C4BPB, CYP4F11, F13A1, F2, F3, ITGB3, MMRN1, MYH9, PLAT, SERPINE1, SERPINF2, THBD
Column: mmc4.xlsx-SupplementaryTable22_Res_AS_dow-Unnamed_9

Genes (11): ADA, C6, COLEC11, FCN3, IL21R, IL33R, NCOR2, PDE4B, PRKCZ, SLC7A5, VEGFA
Column: mmc5.xlsx-SupplementaryTable21_Res_AS_up-Supplementary_Table_21_Up-regulated_genes_for_each_endothelial_dysfunction-related_process_and_contrast

Genes (46): ACHE, ACTN2, ADAM11, ADAM23, ADAMTS13, APOA1, CADM1, CDH2, CDHR2, CEACAM1, CELSR2, CLDN18, CLDN9, CNTN6, COLQ, CORO2B, CRB1, CTNND2, CXADR, DDR1, DSC2, DSCAML1, DSG1, DSG2, DSP, FAM107A, FRMD5, IGF2, IGSF11, IL1RAPL1, ITGB6, IZUMO1, KIRREL3, NLGN4X, PARVB, PERP, PKP2, PKP3, POF1B, POPDC1, PRKCZ, PTN, SLC6A4, SRCIN1, VEGFA, VTN
Column: mmc5.xlsx-SupplementaryTable21_Res_AS_up-Unnamed_4

Genes (57): ABCB4, ACTN2, ADAM11, ADAM23, APOA1, AQP3, AQP7, CADM1, CCDC85A, CDH2, CDH5, CDH8, CDHR2, CEACAM1, CEACAM6, CLDN9, CNKSR1, CTNND2, CXADR, DLL1, DSC2, DSCAML1, DSG1, DSG2, DSP, FAM107A, FGFR4, FRMD5, HPN, ICAM2, IGF2, IL1RAPL1, ITGB6, IZUMO1, KIRREL3, KLHL24, MARVELD2, MPP3, PARVB, PDZD2, PERP, PKP2, PKP3, PLEKHA7, POF1B, POPDC1, PRKCZ, RASIP1, SHROOM4, SLC8A1, SPTBN4, THBS4, THSD1, VANGL2, VEGFA, VTN, VWF
Column: mmc5.xlsx-SupplementaryTable21_Res_AS_up-Unnamed_5

Genes (7): CADM3, CLDN18, DSC3, EPB41L3, FLRT2, IGSF11, PTK7
Column: mmc5.xlsx-SupplementaryTable21_Res_AS_up-Unnamed_6

Genes (9): CADM3, CLDN18, CLDN5, DSC3, EPB41L3, FLRT2, IGSF11, PCDH1, PTK7
Column: mmc7.xlsx-SupplementaryTable19_resAVSigMe-Supplementary_Table_19_Differentially_expressed_genes_common_to_membrane_integrity-related_GO_and_ASOEA_terms_for_the_AV_contrast

Genes (5): CD36, LRP8, SORL1, STAB2, VLDLR
Column: mmc10.xlsx-SupplementaryTable16_resVCSigLi-Supplementary_Table_16_Differentially_expressed_genes_common_to_lipid_metabolism-related_GO_and_ASOEA_terms_for_the_VC_contrast

Genes (197): ABCB4, ACTB, ACTN1, ACTN2, ACTN3, ACTN4, ADAM11, ADAM23, ADAM8, ADAMTS8, ALCAM, AMIGO2, AMOT, ANGPTL3, APOA1, AQP3, AQP7, CADM1, CADM3, CASS4, CCDC85A, CD2, CD200, CD200R1, CD40LG, CD44, CD53, CD6, CD84, CD9, CD96, CDH11, CDH15, CDH17, CDH2, CDH3, CDH5, CDH6, CDH8, CDHR2, CEACAM1, CEACAM6, CLDN11, CLDN18, CLDN2, CLDN9, CNKSR1, CNN2, CNTN6, COL13A1, COL16A1, COL3A1, COL4A3, COL5A1, CTNNA3, CTNND2, CXADR, DAB2, DLL1, DSC2, DSC3, DSCAML1, DSG1, DSG2, DSP, ECM2, EDIL3, EMILIN1, EPB41L3, ESM1, FAM107A, FAP, FBLN1, FBLN5, FBN1, FERMT3, FGF2, FGFR4, FLNA, FLRT2, FLRT3, FN1, FRMD5, GRID2, HEPACAM, HOXD3, HPN, HPSE, ICAM2, IGF1, IGF2, IL1RAPL1, ITGA1, ITGA10, ITGA11, ITGA2, ITGA4, ITGA8, ITGAL, ITGAM, ITGAX, ITGB1, ITGB2, ITGB3, ITGB4, ITGB5, ITGB6, ITGB7, ITGB8, ITGBL1, IZUMO1, JAK2, KAZN, KIRREL3, KLHL24, LAT, LCP1, LGALS2, LILRB2, LRRC4C, LYVE1, MAG, MAPK15, MARVELD2, MMRN1, MPP3, MPP7, MPZL2, MYH9, MYO1E, NHS, NLGN3, NLGN4Y, NPNT, NRCAM, NRG1, NRXN2, NTNG1, PARVB, PARVG, PCDHA7, PCDHB6, PDGFRA, PDLIM7, PDZD2, PERP, PKP2, PKP3, PLEK, PLEKHA7, PLXNB3, POF1B, POPDC1, POSTN, PPFIA2, PRKCZ, PRKD1, PTK2B, PTPRC, PTPRD, PTPRF, PTPRZ1, RASIP1, ROBO1, ROBO2, S1PR3, SDK1, SELP, SFRP2, SHROOM3, SHROOM4, SLC8A1, SMAD7, SPTBN4, STEAP1, SVEP1, SYK, TGFBI, THBS1, THBS4, THSD1, THY1, TIAM1, TNC, TNFSF13B, TRO, TRPC4, TRPV4, VANGL2, VCAM1, VEGFA, VMP1, VNN1, VTN, VWF, WNK3, ZYX
Column: mmc11.xlsx-SupplementaryTable15_resVCSigMe-Supplementary_Table_15_Differentially_expressed_genes_common_to_membrane_integrity-related_GO_and_ASOEA_terms_for_the_VC_contrast

Genes (29): BANK1, BLNK, BTK, CCR2, CD19, CD79A, CSF1R, EREG, FLT3, GREM2, HCK, IFI16, IL12RB1, IL6, IL7, IRF5, JAK2, LAT2, MNDA, MS4A1, MYH9, NCKAP1L, PDE1B, PF4, PRKCB, PTPN6, PTPRC, SYK, VEGFA
Column: mmc12.xlsx-SupplementaryTable14_resVCSigIm-Supplementary_Table_14_Differentially_expressed_genes_common_to_immunity_inflammation-related_GO_and_ASOEA_terms_for_the_VC_contrast

Genes (16): ADAMTS13, C4BPB, CD36, CYP4F11, F13A1, F2, F3, F7, F8, ITGB3, MMRN1, MYH9, PLAT, SERPINE1, SERPINF2, THBD
Column: mmc13.xlsx-SupplementaryTable13_resACSigCo-Supplementary_Table_13_Differentially_expressed_genes_common_to_coagulation-related_GO_and_ASOEA_terms_for_the_AC_contrast

Genes (122): ACHE, ACTB, ACTN1, ACTN2, ACTN4, ADAM11, ADAM23, ADAM8, ADAMTS12, ADAMTS13, ADAMTS8, ALCAM, AMIGO2, APOA1, BCAM, CADM1, CD2, CD200, CD209, CD40LG, CD44, CD6, CD84, CD96, CDH11, CDH13, CDH2, CDH6, CDHR2, CEACAM1, CELSR2, CLDN18, CLDN9, CNTN6, COL3A1, COLQ, CORO2B, CRB1, CTNNA3, CTNND2, CX3CL1, CXADR, DAB2, DDR1, DSC2, DSC3, DSCAML1, DSG1, DSG2, DSP, ECM2, EDIL3, EMILIN1, FAM107A, FAP, FCER2, FGF2, FLNA, FN1, FRMD5, HOXD3, IGF1, IGF2, IGSF11, IL1RAPL1, ITGA1, ITGA10, ITGA11, ITGA4, ITGA8, ITGAX, ITGB1, ITGB2, ITGB3, ITGB5, ITGB6, ITGBL1, IZUMO1, JAK2, KIRREL3, LCP1, LGALS2, MMRN1, MPP7, MPZL2, MYH9, NLGN1, NLGN4X, NLGN4Y, NPNT, NTNG1, PARVB, PARVG, PCDHB6, PERP, PHLDB2, PKP2, PKP3, PLEK, POF1B, POPDC1, PPFIA2, PRKCZ, PTN, PTPRC, PTPRD, PTPRF, ROBO2, S1PR3, SDK1, SFRP2, SLC6A4, SRCIN1, SYK, TGFBI, THY1, TNC, VCAM1, VEGFA, VNN1, VTN, ZYX
Column: mmc15.xlsx-SupplementaryTable11_resACSigMe-Supplementary_Table_11_Differentially_expressed_genes_common_to_membrane_integrity-related_GO_and_ASOEA_terms_for_the_AC_contrast

Genes (64): ADA, AXL, BATF3, BCL2, BLNK, BTK, C1QA, C1QB, C6, CCR2, CD2, CD28, CD3D, CD3E, CD3G, CD40LG, CD44, CD74, CD79A, CD80, CD86, CLU, COLEC11, CSF1R, CTLA4, CX3CL1, EBI3, FCER1G, FCN3, FLT3, GAS6, HAVCR2, HLA-DPB1, HLA-DQB1, IL12RB1, IL12RB2, IL21R, IL33R, IL7, IL7R, IRF8, JAK2, LAT, LAT2, LILRB1, MNDA, MYH9, NCKAP1L, NCOR2, PDE4B, PF4, PIK3CG, PRKCB, PRKCZ, PTPN22, PTPN6, PTPRC, SLC7A5, SYK, THEMIS, THY1, TREM2, TRPM2, VEGFA
Column: mmc16.xlsx-SupplementaryTable10_resACSigIm-Supplementary_Table_10_Differentially_expressed_genes_common_to_immunity_inflammation-related_GO_and_ASOEA_terms_for_the_AC_contrast

Genes (39): ACTC1, ACTG1, AKT1, APP, ARAF, CALM1, CAV1, CDH1, CIT, CPNE1, CTNNB1, CUL1, CUL3, EP300, EPHA2, EZR, FGFR1, FYN, GRB2, HDAC1, HSP90AA1, HSPB1, ILF3, IMMT, LCK, LRP1, PDGFRA, PIK3R1, PPP2R1A, PRKACA, PRNP, RAB11A, RICTOR, SLC3A2, SNCA, SRC, STUB1, VDAC1, XRCC6
Column: mmc19.xlsx-SupplementaryTable07_ASO_A_C_re-Unnamed_8

Genes (1817): A1BG, AADAC, ABCB1, ABCB11, ABCC3, ABCC6, ABHD18, ABI3BP, ACADL, ACADS, ACAT1, ACHE, ACKR2, ACOT11, ACSF2, ACSL1, ACSM5, ACTA2, ACTG2, ACVR1C, ADAMTS12, ADAMTS17, ADAMTS2, ADAMTS3, ADAMTS4, ADAMTS7, ADAMTS8, ADAMTSL1, ADAMTSL2, ADAMTSL3, ADARB2, ADCY2, ADCY7, ADD2, ADGRG2, ADGRG4, ADGRG6, ADGRL3, ADH1A, ADH1B, ADM, ADORA2B, ADRA1A, ADRA1D, ADRA2B, ADTRP, AEBP1, AFAP1, AFF2, AGAP2, AGBL4, AGTR1, AGTR2, AIF1L, AK5, AK7, AK8, AKAP12, AKAP3, AKR1C1, AKR1C2, ALCAM, ALDH1A1, ALDH1A2, ALDH1A3, ALDH1L1, ALLC, ALOX15, ALX4, AMIGO2, AMZ1, ANGPT1, ANGPTL5, ANGPTL7, ANGPTL8, ANKDD1A, ANKFN1, ANKRD18A, ANKRD20A1, ANKRD31, ANKRD33B, ANKRD34C, ANKRD45, ANKRD53, ANKRD55, ANO3, ANO4, ANO9, ANTXR1, ANXA3, ANXA8, ANXA8L1, AOC3, AOX1, APBB1IP, APOA1, APOD, APOE, AQP2, AQP5, AQP6, AQP7, ARC, ARG2, ARHGAP20, ARHGEF15, ARHGEF26, ARHGEF35, ARHGEF5, ARL4AP5, ARL9, ARRDC3, ARSI, ARSJ, ART4, ASB12, ASB14, ASB18, ASIC1, ASIC4, ASIP, ASPA, ASPG, ASPHD1, ASPNAT, ASTN1, ASTN2, ATP10B, ATP1B4, ATP2B2, ATP8A2, AVPR1A, AVPR2, AZGP1, B3GNT8, B4GALNT4, BACE2, BAMBI, BANK1, BASP1, BCHE, BCL11A, BCL6B, BDH1, BDKRB1, BDNF, BEGAIN, BEND2, BEND4, BEND6, BEST3, BEX1, BEX2, BEX5, BGN, BHLHE40, BHMT, BHMT2, BICC1, BICDL1, BIRC7, BLK, BMP10, BMP5, BMP7, BMPER, BMX, BNC1, BNC2, BOC, BPIFB4, BRINP1, BRSK1, BST1, BTG2, BTG3, BTNL9, C10orf105, C10orf62, C11orf21, C11orf91, C11orf96, C16orf89, C17orf107, C19orf33, C1QTNF12, C1QTNF8, C1QTNF9, C1R, C1S, C1orf116, C2, C2CD4C, C2CD4D, C2orf66, C3, C3orf52, C3orf80, C5AR1, C5AR2, C7, C8orf34, CA13, CA4, CA5B, CA9, CABCOCO1, CABP1, CACNA1D, CACNA1E, CACNA1G, CACNA1I, CACNA2D2, CACNG4, CADM2, CADM3, CADPS, CALB2, CALHM6, CAMK1D, CAMK1G, CAMP, CAMSAP3, CAPG, CAPN11, CAPN12, CAPN5, CARMIL1, CASKIN1, CATSPERB, CBFA2T3, CBX2, CCDC158, CCDC160, CCDC163, CCDC170, CCDC197, CCDC3, CCDC54, CCDC74B, CCDC80, CCDC85A, CCL14, CCL16, CCL19, CCL21, CCL23, CCL26, CCL28, CCL3, CCL4, CCL4L2, CCN1, CCN2, CCN4, CCN5, CCR4, CCR7, CD163, CD19, CD200, CD244, CD300LG, CD36, CD3D, CD3E, CD3G, CD40LG, CD5, CD69, CD79B, CD82, CD8A, CD8B, CD96, CDC50B, CDCA2, CDCA7, CDH10, CDH15, CDH16, CDH17, CDH19, CDH22, CDH3, CDH8, CDHR1, CDHR2, CDHR3, CDHR4, CDIN1, CDKL2, CDKN1C, CDO1, CEACAM19, CELF4, CELF5, CELSR2, CENPA, CEP126, CERS1, CES1, CES5A, CFAP20DC, CFAP210, CFAP221, CFAP276, CFAP300, CFAP45, CFAP61, CFAP90, CFAP96, CFB, CFD, CFH, CFHR1, CFHR3, CFI, CGN, CGNL1, CGREF1, CHAD, CHD5, CHGB, CHI3L2, CHL1, CHN2, CHODL, CHRDL1, CHRM3, CHRM4, CHRNA10, CHRNA4, CHRNE, CHST6, CHST9, CHSY3, CIB2, CILP2, CIMAP1C, CIROZ, CKMT1A, CKMT1B, CLDN1, CLDN11, CLDN18, CLDN5, CLDN9, CLEC7A, CLMP, CLSTN2, CLVS2, CMTM5, CNGA1, CNR1, CNTFR, CNTN1, CNTN2, CNTN3, CNTN4, CNTN5, CNTN6, CNTNAP2, COL13A1, COL14A1, COL16A1, COL19A1, COL1A2, COL23A1, COL24A1, COL28A1, COL4A5, COL6A6, COL8A1, COL8A2, COL9A1, COL9A2, COL9A3, COLEC10, COLEC11, COMP, CP, CPAMD8, CPEB1, CPLX3, CPN2, CPNE4, CPNE5, CPNE6, CPNE8, CPT1C, CPT2, CPTP, CPVL, CPXM2, CRACD, CRB1, CRB2, CREB3L1, CRHBP, CRHR2, CRIP3, CRIPTO, CRISPLD1, CRLF1, CRTAC1, CSPG5, CSRP1, CST6, CSTA, CTNNA2, CTSK, CTTNBP2, CTXND1, CX3CR1, CXCL1, CXCL14, CXCL3, CXCR4, CYBRD1, CYP21A2, CYP26B1, CYP27C1, CYP4A22, CYP4B1, CYP4X1, CYP7B1, CYP8B1, CYS1, CYTIP, CYTL1, DACT1, DACT2, DACT3, DAPK1, DBH, DBNDD1, DBNDD2, DBX2, DCDC1, DCLK3, DCN, DDIT4, DDIT4L, DDR1, DDX43, DEPDC7, DEPP1, DERL3, DES, DGCR6, DGKI, DHODH, DHRS9, DIAPH3, DIO2, DIPK1C, DIPK2B, DKK2, DKK3, DLEU7, DLGAP2, DLK2, DLX1, DLX2, DLX3, DLX4, DLX5, DLX6, DMC1, DMGDH, DMRT2, DNAAF3, DNAH11, DNAH14, DNAH2, DNAH3, DNAH6, DNAH9, DNAI3, DNAJC22, DNAJC28, DNAJC6, DNASE1L3, DNER, DOK6, DPEP1, DPP10, DPP4, DPT, DPYSL3, DPYSL4, DRC11, DSC1, DSC3, DUOX1, DUOXA1, DUSP26, DUSP4, DYRK1B, ECE2, ECM1, ECRG4, EDARADD, EDNRA, EEPD1, EFCAB12, EFCC1, EFEMP1, EGFLAM, EGR1, EGR2, EHD3, EHF, ELAVL3, ELAVL4, ELMOD1, ELN, ELOVL4, EMID1, EMILIN2, EMP1, EMX2, ENHO, ENO2, ENO3, ENO4, ENOX1, ENPP2, ENPP5, ENTREP2, EPB41L3, EPHA10, EPHA5, EPHA6, EPHA7, EPHB2, EPHX4, EPS8L2, EPS8L3, ERBB3, ERC2, ERICH4, ERICH5, ERRFI1, ERVMER34-1, ESM1, ESPN, ESPNL, ESRP1, ETNPPL, EVA1A, EVC, EVC2, EXOC3L2, EXOC3L4, EXTL1, EYA2, EZHIP, F10, F12, F7, FA2H, FABP2, FABP5, FABP6, FAIM2, FAM110C, FAM133A, FAM135B, FAM151A, FAM162B, FAM163B, FAM180A, FAM181B, FAM184A, FAM228A, FAM3B, FAM43A, FASTKD1, FAT3, FATE1, FBLN1, FBLN2, FBLN5, FBLN7, FBN1, FBN2, FBP1, FBXO2, FBXO41, FBXW10B, FCGBP, FCGR3A, FEM1A, FER1L6, FERMT1, FFAR4, FGF11, FGF18, FGF5, FGFBP2, FGFR2, FHL2, FHL5, FKBP10, FLNC, FLRT2, FLRT3, FMN2, FMOD, FN1, FNDC1, FNDC10, FNDC4, FOLH1, FOS, FOSB, FOXC1, FOXD3, FOXI2, FREM1, FREM2, FRMD4B, FRMPD2, FRMPD3, FRRS1L, FRZB, FSHR, FUOM, FXYD3, GABBR2, GABRA2, GABRA4, GABRA5, GABRB2, GABRB3, GABRE, GADD45B, GADD45G, GAL3ST1, GAL3ST3, GALNT13, GALNT16, GALNT17, GALNT5, GALNT8, GALNT9, GAS1, GASK1A, GATA5, GBX1, GCAT, GCK, GCKR, GCNT2, GCSAM, GDAP1L1, GDF10, GDF3, GDF5, GDF6, GDNF, GEM, GFRA3, GGT1, GHRH, GIPR, GJA3, GJA5, GJC1, GLDC, GLI1, GLI2, GLIPR1, GLIS1, GLP2R, GLT1D1, GMNC, GNA14, GNAL, GNAO1, GNG8, GNMT, GNRH2, GOLGA7B, GOLGA8S, GPA33, GPAT2, GPBAR1, GPC3, GPC5, GPC6, GPIHBP1, GPM6A, GPM6B, GPR12, GPR143, GPR156, GPR158, GPR173, GPR18, GPR183, GPR3, GPR37, GPR37L1, GPR63, GPR83, GPR85, GPRASP1, GPRC5A, GPT, GPT2, GPX8, GRAMD1B, GRAMD2A, GREM1, GREM2, GRHL1, GRIA1, GRIA3, GRID1, GRID2, GRID2IP, GRIK2, GRIK3, GRIK4, GRIK5, GRIN2A, GRIN2C, GRIN3A, GRIP1, GRIP2, GRM1, GRM3, GRM8, GRXCR2, GSDMC, GSG1L, GSN, GSTM5, GSTT2, GSTZ1, GUCY1A2, GYG2, GYPE, GZMK, H1-2, H2BC18, H2BC26, H2BC9, H3C6, HABP2, HAS1, HAS2, HCAR1, HCAR2, HCAR3, HCN1, HCRTR1, HECW1, HEPACAM, HEPH, HEY2, HGFAC, HHIPL2, HIGD1B, HILPDA, HKDC1, HMSD, HOGA1, HOMER2, HOOK1, HOOK2, HOXC4, HOXC5, HOXC6, HOXD3, HOXD4, HOXD9, HPCAL4, HPD, HPR, HPSE, HRH2, HRK, HS3ST3A1, HS3ST3B1, HSD17B14, HSD17B6, HSF2BP, HSPA12B, HSPA2, HSPA6, HSPB6, HSPB7, HTR2A, HTR2B, HTR4, HYAL1, ICAM5, ID2, ID4, IDH2, IDO1, IGFBP6, IGFBPL1, IGFN1, IGLON5, IGSF1, IGSF10, IGSF11, IGSF9, IL10, IL13RA2, IL17B, IL17D, IL18, IL1R1, IL21R, IL25, IL33, IL5RA, IL6, IL7, IL7R, IMPA2, INHA, INHBA, INMT, INPP4B, INSC, INSYN2B, IRF4, IRX1, IRX2, IRX3, IRX5, IRX6, ISLR, ISLR2, ISM1, ITGA10, ITGA2B, ITGA6, ITGA8, ITGA9, ITGAD, ITGB8, ITGBL1, ITIH1, ITK, ITLN2, ITPKA, JAKMIP2, JHY, KANK3, KAZN, KBTBD12, KCNA3, KCNA4, KCNA5, KCNAB2, KCNB1, KCND1, KCNF1, KCNH7, KCNH8, KCNIP1, KCNJ2, KCNJ3, KCNJ5, KCNJ8, KCNK1, KCNK12, KCNK15, KCNK17, KCNK2, KCNK3, KCNK5, KCNK6, KCNN1, KCNQ5, KCNS1, KCNT1, KCNT2, KCTD1, KCTD16, KCTD17, KCTD4, KDF1, KHDC1, KIAA0319, KIAA1755, KIF12, KIF19, KIF1A, KIF25, KIF26B, KIF5C, KIRREL3, KLB, KLF14, KLHDC8A, KLHL14, KLHL34, KLHL38, KLK1, KLK10, KMO, KNDC1, KRT18, KRT19, KRT222, KSR2, KY, L1CAM, L3MBTL4, LAG3, LAMC3, LAMP5, LARGE2, LBH, LBP, LCN10, LCN6, LDHD, LDOC1, LEPR, LGI1, LGI3, LGI4, LGR5, LGR6, LHFPL1, LHX9, LIF, LIMS4, LINGO1, LINGO4, LIPC, LIPE, LMO1, LMO3, LMTK3, LMX1A, LMX1B, LONRF3, LOX, LPAR1, LPAR3, LPAR5, LPL, LRAT, LRATD1, LRCH2, LRP1B, LRP2, LRRC2, LRRC43, LRRC4C, LRRC55, LRRC7, LRRN2, LRRN3, LRRN4, LRRTM1, LRTM3, LSMEM2, LTF, LUM, LUZP2, LXN, LY9, LYNX1, LYPD1, LYPD6, LZTS1, MAB21L2, MACROD1, MAFF, MAG, MAGEE2, MAGIX, MAL, MAL2, MALRD1, MAP1LC3C, MAP3K5, MAPK10, MAPK15, MAPKAPK3, MAPT, MARCHF11, MARCHF4, MARCKSL1, MARCO, MAS1, MATN2, MATN4, MBNL3, MCF2L, MCHR1, MCOLN2, MCOLN3, MCUB, MDFI, MDK, ME1, MEGF10, MEGF6, MEI4, MEIOSIN, MEST, METTL24, MFAP4, MFSD2A, MGP, MGST1, MIA, MICAL2, MID1, MIP, MKRN2OS, MKX, MLC1, MLPH, MMEL1, MMP19, MMP21, MMP28, MMRN1, MNS1, MOGAT1, MORN3, MOV10L1, MPPED1, MPPED2, MPZ, MRAP2, MRC2, MS4A1, MSR1, MT-CO2, MT1F, MT1G, MTHFD1L, MUC1, MUC3A, MYADML2, MYBPC1, MYBPHL, MYH10, MYH11, MYH7B, MYL12A, MYLK, MYO5B, MYOZ1, MYRF, MYRIP, MYT1, MZT2A, N4BP3, NAALADL2, NAGS, NALF2, NANOS1, NAP1L3, NAV1, NCEH1, NCOA7, NCOR2, NCR3LG1, NCS1, NDNF, NDRG4, NEB, NECTIN1, NEFH, NEFL, NELL2, NETO1, NETO2, NFASC, NFATC2, NGEF, NGFR, NHERF2, NIM1K, NIPAL4, NKAIN2, NKAIN3, NKD1, NKX2-6, NLGN1, NLGN3, NLGN4X, NLRP3, NMNAT2, NMUR1, NNMT, NOG, NOMO3, NOS2, NOTUM, NOX4, NPAS1, NPPC, NPTX2, NPY, NPY1R, NPY2R, NPY5R, NR1H4, NR2F1, NR4A1, NR4A2, NR4A3, NRCAM, NRG1, NRG3, NRIP3, NRK, NRXN1, NRXN2, NRXN3, NSUN7, NT5M, NTF4, NTM, NTN1, NTNG1, NTNG2, NTRK2, NTRK3, NTS, NUDT10, NUDT11, NUGGC, NUP62CL, NXF3, NXNL2, NXPH4, NYAP1, OCA2, OGDH, OGN, OIT3, OLFM2, OLFML1, OLFML2B, OLFML3, OLR1, OMD, OPN5, OPRK1, OR10P1, OR2A7, OR51E1, OR51E2, OSM, OSR1, OTC, OTOGL, OXCT2, P2RX1, P2RX3, P2RX6, P2RY10, P2RY12, P2RY14, P2RY2, PABPC4L, PABPC5, PACRG, PAFAH2, PAIP2B, PALM3, PALMD, PAM, PANX2, PAPLN, PAPPA, PAPPA2, PAQR9, PAX3, PBX4, PCBP3, PCDH1, PCDH10, PCDH12, PCDH15, PCDH20, PCDH7, PCDHA3, PCDHA6, PCDHAC2, PCDHB11, PCDHGA1, PCDHGC4, PCDHGC5, PCK1, PCNX2, PCP2, PCSK1, PCSK1N, PCSK2, PCYT1B, PCYT2, PDCD1, PDE10A, PDE11A, PDE4B, PDE8B, PDGFRA, PDK3, PDLIM4, PDP1, PDZK1IP1, PDZRN4, PEAK3, PERM1, PFKFB2, PGBD5, PGPEP1L, PHACTR1, PHF21B, PHGDH, PHLDB2, PHYHIP, PHYHIPL, PI16, PIEZO2, PIM1, PINLYP, PITPNM3, PITX3, PKD1L1, PKD1L3, PKHD1L1, PKIA, PLA2G12B, PLA2G2A, PLA2G2C, PLA2G4A, PLA2G4F, PLA2G7, PLCB1, PLCH1, PLEKHH2, PLIN5, PLP1, PLSCR4, PLVAP, PLXDC1, PLXNB3, PMP2, PNMA2, PNMA8A, PNPLA3, PODN, POF1B, PON3, POSTN, POTEI, POU3F3, POU6F2, PPARGC1B, PPDPFL, PPEF1, PPFIA2, PPM1H, PPM1K, PPP1R1B, PPP1R1C, PPP1R36, PPP2R2B, PPP4R4, PRAG1, PRCD, PRDM16, PRELID2, PRELP, PRKAG2, PRKG2, PRMT8, PROB1, PRODH, PRPH, PRR15, PRR15L, PRR33, PRR36, PRR5, PRR7, PRRG3, PRRG4, PRRX2, PRSS16, PRSS23, PRSS35, PRUNE2, PSAT1, PSD, PTCHD1, PTGDR, PTGDR2, PTGER2, PTGES, PTGFR, PTGIR, PTGIS, PTGS1, PTGS2, PTHLH, PTK7, PTPN13, PTPN22, PTPN3, PTPN5, PTPRF, PTPRQ, PTPRS, PTPRZ1, PXMP2, PYGL, PZP, RAB33A, RAB38, RAB39B, RAB3C, RAB40A, RAB6C, RAB7B, RAB8B, RAET1G, RANBP3L, RAP1GAP, RAPSN, RARRES1, RARRES2, RASD2, RASEF, RASGEF1B, RASGEF1C, RASGRP1, RASL12, RASSF5, RBM11, RBP1, RBP4, REC114, REEP2, RELN, RELT, REP15, RET, RFLNA, RGS1, RGS2, RGS22, RGS7BP, RGS9, RGS9BP, RHAG, RHBDL3, RHD, RIMBP2, RIMS1, RIMS2, RIMS3, RIMS4, RIPK4, RIPOR3, RNASE4, RND1, RND2, RNF125, RNF128, RNF150, RNF175, RNF182, RNF212, RNF224, ROBO1, ROBO2, ROM1, ROPN1, ROPN1L, ROR2, RORC, RP1L1, RPRM, RPRML, RPS6KA6, RSAD2, RSPH14, RSPO1, RSPO2, RSPO3, RSPO4, RTKN2, RUNDC3A, S100B, SACK1B, SACK1G, SALL1, SALL3, SAMD11, SAMD5, SAMHD1, SAMSN1, SARDH, SBK1, SBK3, SBSPON, SCAMP5, SCARA3, SCARA5, SCD5, SCG2, SCG5, SCGB1D2, SCGB3A2, SCGN, SCIN, SCML4, SCN1A, SCN2B, SCN3A, SCRG1, SCT, SCUBE1, SCUBE3, SCX, SDR16C5, SDR42E1, SDS, SEC14L5, SEC14L6, SEL1L2, SELENOM, SEMA3A, SEMA3D, SERPINA3, SERPINA5, SERPIND1, SERPINE2, SERPING1, SERPINI2, SERTM1, SESN3, SETBP1, SEZ6L2, SFRP2, SFRP4, SFRP5, SGSM1, SH2D1A, SH2D3C, SH2D7, SH3GL2, SH3GL3, SH3RF2, SHC3, SHC4, SHD, SHISA6, SHISA9, SHISAL1, SHOX2, SIRPG, SIT1, SLC11A1, SLC12A5, SLC12A8, SLC13A4, SLC14A1, SLC14A2, SLC16A11, SLC16A13, SLC17A3, SLC1A1, SLC1A2, SLC1A3, SLC1A7, SLC22A31, SLC22A7, SLC24A2, SLC25A30, SLC25A34, SLC26A5, SLC26A7, SLC28A1, SLC28A3, SLC29A4, SLC2A10, SLC2A14, SLC2A3, SLC30A10, SLC30A2, SLC34A3, SLC35F1, SLC35F2, SLC35G1, SLC36A2, SLC38A1, SLC38A11, SLC38A8, SLC39A2, SLC39A8, SLC41A2, SLC45A2, SLC47A1, SLC52A3, SLC5A10, SLC5A12, SLC5A7, SLC6A4, SLC6A7, SLC7A11, SLC7A14, SLC7A4, SLC7A5, SLC8A3, SLC9A9, SLC9B1, SLC9B2, SLC9C1, SLC9C2, SLCO4A1, SLIT3, SLITRK2, SLITRK3, SLITRK4, SLITRK5, SLITRK6, SLX9, SMAD6, SMAD7, SMAD9, SMCO3, SMIM1, SMIM10L2A, SMOC1, SMPDL3B, SMTNL2, SMYD2, SNAI1, SNAP25, SNAP91, SNCB, SNTG2, SNX22, SNX31, SORCS1, SOST, SOSTDC1, SOX11, SOX15, SOX30, SOX5, SP5, SPAAR, SPAG17, SPIB, SPINK13, SPINK2, SPMIP5, SPMIP8, SPOCD1, SPOCK1, SPOCK3, SPON1, SPTBN2, SPX, SRARP, SRCIN1, SRGAP3, SRRM3, SSC5D, ST3GAL6, ST6GAL2, ST6GALNAC1, ST6GALNAC5, ST8SIA1, ST8SIA2, STAB2, STAC, STAC2, STAMBPL1, STAP2, STARD7, STAT4, STEAP1, STEAP2, STK32A, STMN1, STMN2, STRA6, STUM, STX1B, SUCNR1, SULF1, SULT1A2, SULT1C4, SULT4A1, SUSD2, SUSD3, SUSD4, SV2A, SV2B, SVOP, SYNPR, SYT10, SYT12, SYT13, SYT16, TAC1, TAFA5, TAGAP, TAGLN, TAS1R3, TBC1D8B, TBX1, TBX15, TBX18, TBX20, TBX22, TBX5, TC2N, TCEAL2, TCEAL5, TCEAL6, TCEAL7, TCF15, TCF21, TCHH, TDRD1, TDRD12, TEKT2, TENM3, TENM4, TESC, TEX35, TFAP2A, TFAP2C, TFPI2, THBS2, THBS3, THBS4, THEM5, THEMIS, TIAM1, TIGD3, TIGIT, TIMD4, TIMP1, TIMP3, TLDC2, TLE6, TLL1, TLL2, TM6SF1, TMC5, TMCC2, TMEFF2, TMEM108, TMEM116, TMEM121B, TMEM125, TMEM130, TMEM132B, TMEM132C, TMEM132E, TMEM145, TMEM151A, TMEM151B, TMEM156, TMEM158, TMEM163, TMEM176A, TMEM176B, TMEM200A, TMEM200C, TMEM221, TMEM229A, TMEM252, TMEM255A, TMEM26, TMEM272, TMEM37, TMEM38A, TMEM40, TMEM45A, TMEM52, TMEM59L, TMEM63C, TMEM74, TMEM88, TMEM92, TMOD2, TMSB15A, TMSB15B, TMT1B, TNC, TNF, TNFAIP3, TNFRSF11B, TNFRSF25, TNFRSF4, TNFRSF8, TNFRSF9, TNFSF13B, TNFSF14, TNFSF4, TNNI1, TNNT1, TNNT3, TOP6BL, TOR4A, TPD52L1, TPM3, TPO, TPPP3, TPRG1, TRABD2B, TRAF1, TRANK1, TRAT1, TREM2, TRHDE, TRIM17, TRIM46, TRIM67, TRIM72, TRO, TRPC4, TRPM3, TRPV4, TRPV6, TSPAN7, TSPAN8, TSPYL6, TSTD1, TTC16, TTLL10, TTLL7, TTPA, TUBA3D, TUBA4A, TUBAL3, TULP1, TVP23A, TWIST1, TWIST2, UBASH3A, UBE2QL1, UBXN10, UCHL1, UGT8, ULK4, UNC13C, UNC13D, UNC5C, UNC80, UPK3B, USHBP1, USP44, UTS2B, VASH1, VCAM1, VCAN, VDR, VEGFD, VGLL2, VIM, VSNL1, VSTM2L, VTN, VWA3A, VWDE, WASHC2A, WDR17, WDR49, WDR72, WFIKKN2, WHRN, WIF1, WNK3, WNT10B, WNT2, WNT9A, XG, XKR4, XPNPEP2, XYLT1, ZBTB8B, ZC3H11B, ZC3H12B, ZCCHC12, ZFP36, ZMAT4, ZNF215, ZNF331, ZNF365, ZNF385B, ZNF385D, ZNF536, ZNF541, ZNF608, ZNF682, ZNF711, ZNF730, ZNF750, ZP1
Column: mmc23.xlsx-SupplementaryTable03_resAVSig-Supplementary_Table_03_Differentially_expressed_genes_for_the_AV_contrast

Paper: PMC12004712
